Paper: PMC9293760
Source: Rummagene, which extracts columns of genes from supplementary tables. Genes are given as human symbols even where the study used another organism, and not in the table's order.

Column: mmc5.docx-1-Target
Caption: Supplementary Material
Genes (12): CCR7, CD27, CD28, CD4, CD8A, FAS, HAVCR2, HNF1A, LAG3, NCAM1, TNFRSF4, TNFRSF9
